Source: Rummagene, which extracts columns of genes from supplementary tables. Genes are given as human symbols even where the study used another organism, and not in the table's order.

Genes (7): ALOX12, ALOX15, ALOX5, MT-CO1, MT-CO2, PTGES2, PTGIS
Column: 12920_2024_1936_MOESM1_ESM.docx-2-Genes

Paper: PMC11188263
